Paper: PMC3246189
Source: Rummagene, which extracts columns of genes from supplementary tables. Genes are given as human symbols even where the study used another organism, and not in the table's order.

Column: jcbn-50-9.nxml--Isoform
Caption: ****  Characteristics of NOX isoformsNOX1NOX2NOX3NOX4NOX5DUOX1DUOX2
Genes (7): NOX4, NOX3, CYBB, NOX5, DUOX1, DUOX2, NOX1
